Paper: PMC10068436
Gene lists read by software from the paper's tables and supplementary files (Rummagene). Names were converted to human gene symbols, whatever the organism studied; row order is not kept.

Column: ccr-22-2903_supplementary_data_2_suppds2.xlsx-Variants_identidied_in_Cohort1-Gene
Caption: NGS analysis - Complete dataset  Click here for additional data file
Genes (25): ACVR1 ASCL1 ATRX EGFR EPCAM FGFR2 GTPBP10 H3C2 IDH1 IDH2 LHB LTBP4 MLH3 MSH5 MSH6 NOTCH1 PDGFRA PIK3R1 PMS2 POLD1 POLE PTEN RB1 SMARCA4 TP53

Column: ccr-22-2903_supplementary_data_2_suppds2.xlsx-Variants_idenetified_in_Cohort2-Gene
Caption: NGS analysis - Complete dataset  Click here for additional data file
Genes (30): ACVR1 AKT1 ATRX BRAF CIC DAXX EGFR FGFR1 H3C2 IDH1 IDH2 MET MLH1 MLH3 MSH4 MSH5 MSH6 MYC MYCN NF1 NOTCH1 PDGFRA PIK3CA PIK3R1 PMS2 POLD1 PTEN SMARCA4 TERT TP53

Column: ccr-22-2903_supplementary_data_1_suppds1.xlsx-Primers_for_Sanger_Sequencing-Accession
Caption: Primers and probes  Click here for additional data file
Genes (5): IDH1 IDH2 PTEN TERT TP53
